Paper: PMC10266200
Gene lists read by software from the paper's tables and supplementary files (Rummagene). Names were converted to human gene symbols, whatever the organism studied; row order is not kept.

Column: Table_2.docx-0-Gene_Name
Caption: Click here for additional data file
Genes (13): AMY2B, CHMP4C, EHBP1, EMP1, FLRT2, GAPDH, GSDMB, MRO, PCOLCE2, PRICKLE3, SH2D2A, STAP2, ZNF165

Column: Table_3.docx-0-Antibodies
Caption: Click here for additional data file
Genes (6): CHMP4C, GSDMB, PRICKLE3, SH2D2A, STAP2, ZNF165
